Paper: PMC11754070
Source: Rummagene, which extracts columns of genes from supplementary tables. Genes are given as human symbols even where the study used another organism, and not in the table's order.

Column: fmolb-11-1504015.nxml-TABLE_2-Gene_name; Table2.docx-0-gene_name
Genes (11): PRKAA1 SPI1 LIFR PDGFA KCNH2 GPBAR1 MMP9 CDC25C MSH2 IGF2R BMPR1A

Column: Table2.docx-0-TF
Genes (19): TAL1 TCF12 JUN GATA4 OTX2 MYC TFAP2C E2F6 FOS PAX5 SPI1 RELA FOXA1 RUNX1 NANOG CREB1 YY1 ERG CTCF

Column: Table3.docx-0-gene_name
Genes (7): PDGFA CDC25C LIFR BMPR1A MSH2 PRKAA1 IGF2R

Column: Table1.csv--Gene_Symbol
Genes (1210): FTO RELA UBE2R2 SEMA4D PGK1 TGFA CYP51A1 ALDH1B1 FN1 TTPA DRD2 SOCS3 KRT1 DES GJA5 SERPINC1 MKI67 GAPDH ATP1A3 CDKN3 PGRMC1 TLR2 ADAMTSL1 MMP13 GCLC CCL3 NECTIN2 KCNMA1 RYR2 HLA-A INHA SAA1 CHEK1 ARF6 FASLG ACTC1 CCL20 NFYA TNFSF10 MSH2 LNPEP FXYD1 HSPD1 CDK2 GRN FOXM1 GDF2 ACAA2 ATF4 SPIN1 IGFBP4 RIPK2 MYBPC3 MSLN NR3C2 BMPR1A FGFR3 CYP7B1 IFNAR2 CYP1A1 STS LRIG2 IGF1R CAT PLIN2 HMGA2 NCOA3 UCP2 ALDH3A2 LEP CES2 KLK6 SCARB1 PDGFB TMPRSS3 ZNF217 ATF2 MDH2 TUSC3 F2 MLXIPL TGFBR1 NOTCH1 ATP7A PRG2 SIK3 PLAT HMCN1 TCEAL1 AKT3 OXT GADD45A PPARGC1A NGF AKT2 F2R HP CD2AP COL3A1 PTPA HRAS ILK HSD11B2 HYAL3 IL3 PTGES3 GOLPH3 APOA1 RIPK3 ERBB2 CXCL1 HSD17B2 FGR SIRT7 CYP11B2 OCIAD1 PGA4 H1-3 GH1 CFI KLF9 SALL1 VIPR1 MAPK14 EDN3 SIRT1 ARNT BAMBI CDKN1B HDAC1 PIK3CA SMARCA2 ALOX12 HMGB2 PLA2G4A TNS3 SF1 AQP1 JAK1 DHCR24 EMSY TGFB2 SLC7A2 ARHGAP29 ACTN4 PHB1 CD40 AKAP1 COX5A CYP2B6 AGTR1 AQP2 EEF1B2 FOXO3 PIK3CD MVP DGAT1 LTA4H MC2R MEN1 MCL1 TGFBR3 THBS2 VLDLR KIT NR2C1 DOCK8 ADGRG1 SLC23A2 ITGA3 KRIT1 FABP4 BSCL2 LAMB1 TUBB PMS1 MTM1 JUNB MTMR9 TNFRSF1B SNAP25 CAV2 TOP1 EPCAM TES BLZF1 TFAM KCND2 ABCB1 CREB1 SMPX BAX AMHR2 SFN PRKN FSCN1 ADCY9 MUC1 NPPA TF ABCC2 MERTK FNDC5 EIF4EBP1 FANCF SERPINA1 PRKAA1 COMT GATA6 IL4 APPL1 SLC6A3 ZP2 APAF1 IGF2BP3 HAPLN1 PALB2 CALCRL LPAR2 RGS2 PIK3C2G PXDN HTR7 BAIAP2L1 FNDC4 THBS1 GM2A FGF1 ANPEP BABAM2 PDCD1 HLA-G ERCC6 ETS1 EPHX1 RAF1 RNASET2 IGF2BP2 EPHA4 SUMO1 VDR MME ITGA2 APLNR PYCARD KISS1 NSG1 SIGMAR1 CTAG1B COLEC12 ARSH HMGCR SGK1 AKAP13 CRHBP CRHR2 DIP2B CALB1 PLG COL1A1 LPAR3 CHGA ANGPT2 TFF1 SMARCA4 MAP2K1 ITGB1 PGR MLANA SGK3 TRAF6 TGFBR2 S100B MSH3 ASNS CD9 GNRH1 ZNF318 TNF WNT2B ALPP PAK2 FEN1 ITGB4 AKAP11 PSMB9 FSTL3 FURIN CCN2 IL1R2 ADIPOR2 IFITM1 ESRRB BIRC5 PPM1L PROM1 SPARC EGFR ADIPOR1 CCL5 SERPINB6 DCN PPP1R14A CASP1 COL9A2 PSMC6 REN ACHE ECE1 GCK EZR NUDT6 ADCYAP1 CDK4 TERT CD46 SLC11A1 EXT1 GSTP1 BRIP1 ACTB LPAR1 IRS2 IL13 CYP1B1 LIF FLT1 CXCR4 E2F1 MGMT SELENBP1 GNAI2 SRC CTSD LOX MMP2 E2F5 NCOR1 ANO6 HSPA8 LIMCH1 PAPPA NR2F2 NRSN1 GUCY2C SMARCA5 NFE2L2 HSD17B3 NPHS2 RSF1 MPO RUNX1 ERBB4 BCL2 KRT8 SP3 ABCG2 IRAK1 GHRH DHRS2 MAP1LC3B TRH FRMD6 HAS2 FGF9 HSPB1 EEF1A2 EPPK1 HTR3A MT3 TP53 LMO7 DAXX RAC1 CD68 FANCD2 NOS2 PTX3 IL10 CAMP NR4A3 CDKN1A DDX20 DCLK1 MAPK8 AKR1B1 CD59 HARS2 IL1A TWIST1 IRS4 SLC22A7 ROBO2 CALB2 PTGER4 ADAM12 SIN3A NFKB1 CREB3 KMT2D CASP3 POMC BID TOX3 SCG5 VCP S100A9 PTK2 SERPINF1 SULT1A1 ITGB3 PAX8 CYP1A2 RET MECOM KRT20 STAT1 CTNNB1 ACVR2B MSH6 CXCL12 ACE2 CYCS CTNNA1 PTP4A1 STAT3 MTA3 EEF2 BMP6 CD44 CNTN4 SERPINE2 PDGFC GPC3 PLAUR ABCB4 PDGFRA SUZ12 CXADR KCNE2 NOS3 HSPA5 TSC2 MIP TLR7 GATA4 NR1H4 CAMK2G CBX5 FDFT1 SYP PRKCD GNA11 AGER HPN CCND3 VEGFA HSD17B7 RIGI BIRC2 IL11 GJB2 KLK4 CD36 NLRP3 SREBF2 STAT5A ATR AR BLK PARP1 TNFRSF10B CCL22 FDXR ELK1 HAMP CD63 NCOA1 IQGAP2 TIMP2 CD99 KL UBB POR PLAU SETD2 EREG APLN ELAPOR1 SQSTM1 PTPRC TGFB1I1 ITPR2 PPP1R12A UBE2T PTPN1 CAV1 NQO1 HSPA1A RIPK1 KCNQ1 TMEM14A ACTA1 LUM PPA1 GPC4 IGF2R OXA1L SMPD1 KRT18 S100A10 SELP EFNB1 BCL2L1 INHBA ELAVL1 TGFB1 PDYN EDN1 ALDH9A1 PLCH1 SNRPN OLR1 TRIM22 HBEGF NCAM1 CHAT PRSS23 LGALS1 IGFBP2 BHMT SIAH1 MAPK10 RPA2 NFE2L1 IGF2 H6PD CACNA1D YBX1 ATP7B GPBAR1 GDF11 LIFR MAPK1 RBBP4 ABCC1 LPCAT1 CDC25A MSBP1 TRIB1 FGG AGPAT2 MAPKAPK2 P2RY2 NFKBIA KAT6B HMGB1 ANXA5 PTH CBX2 POU2F1 CD247 RXFP1 GJB1 GDF15 CEACAM5 PCNA CSF1 TRIB3 NNAT AQP3 ST3GAL1 IFNG TKT SERPINA12 SMAD3 IFNGR2 INS HSPA4 NOX4 CD47 CLDN7 PCYT1A APOB XRCC6 PVR RAD51 HSP90AA1 TNFRSF10A APOA4 SPI1 BARD1 TGFB3 BMP2 ALB AKR1C4 BCL2L2 EBAG9 CDH5 LYVE1 CRAT PTH1R IL6ST TNFRSF1A ATRX WNT4 H2AC18 APC CD55 TBXA2R ACSS3 UNC5B ACTA2 UCN URI1 PGA3 HGFAC AKR1C2 RAB5A ATP1A1 JAG2 PTGER2 CDH13 IDH1 NR2F1 GNAS ADIPOQ MSTN CRHR1 DAB2 IL1R1 JUND PAX6 YME1L1 HSPG2 BHLHE40 KRT7 EPHX2 SRF NRP1 WT1 RPL8 SIRT5 ACP1 CARS2 JUP CHEK2 FGF2 CHD4 LATS1 MTA1 CRH NR5A1 OXTR GPT2 WWOX PCK2 BRAF VWF AGTR2 NBR1 JUN BOK CDC42 FOLR1 BMP4 MET PLA2G6 SULF1 HDC APOE CGA TLR3 PDGFRB FABP3 NR2C2 TYMS KLF4 MCM2 TPI1 NTS NSFL1C HSD3B1 CASP9 GJC1 NR1I3 RSPO2 AREG PCSK9 SLC18A3 CDCA4 CUL1 SST KCNA5 ANXA3 PLTP HBA2 TSG101 SAT1 ERN1 ERBB3 HIF1A HSD11B1 SNCG USP25 NFIC PPARA CLDN3 SLC2A1 CARD16 ARRB2 ANG RETN PCSK7 CASP7 RUNX3 BRCA2 UBXN8 NAMPT MYO5A LGR6 S100A1 EPOR CYP17A1 CSF2 AKT1 SOD1 IGF1 CLEC3B SREBF1 DIABLO PRKCSH SFPQ CDH2 BAG1 RB1 SMAD2 FERMT3 FBLN5 AXIN1 CCNG1 CTBP1 GHRL ITGAV HSD11B1L ATF1 MFSD2A UCHL1 CLDN4 ATM SESN1 GABRB1 PRDM2 ADRB2 CCNA2 IDH2 SMARCA1 BECN1 PRDX4 VTN FDX1 CDKN2A PGAM5 SEMA6A NES MAP2K4 TEK FBP1 ABCG1 NYNRIN DLGAP5 PRKAB1 PRL SPINK1 CLEC4A PGA5 TRIM28 RPS6 TLR5 PBX1 DUSP19 CCND2 LOXL2 PRPF8 FOXO1 LONP1 AIFM1 TSHR AMH MUC4 TOP2A ROBO1 TGM2 HTRA1 ANK1 VIM GHR TNFAIP6 SLC18A2 GHRHR OLFM1 DRD1 BAK1 FH EDNRA NRG1 NDN PTK2B EDNRB GLRX CFTR EPHB4 NPY INHBE AURKA MT-CO1 JAK2 EGR1 EGF SYVN1 NTRK3 PDGFA ERCC1 PXN MLKL ANKRD22 ID1 SLC9A3 COL4A1 BLVRB ARID1A VCAN TNFRSF12A STK11 CDK14 MVK ADAMTSL4 PRKCA BMPR2 CDK6 ABL1 ESR1 ITGA6 MT-ND4 CTSB BAD BSG COL12A1 GRIK3 MDK DAAM2 BRCA1 ABCA1 HDAC3 RAPGEF3 EXT2 NFKBIZ IGFBP3 AKAP8 S1PR3 GNRHR LEPR SMAD1 AMBP THY1 FOSL2 H2AX EIF2AK3 TRPS1 DHRS9 PPARG PECAM1 SERPINB2 KCNH2 FOXP2 SLC22A3 LAMP2 RBP1 PTGER1 SLC40A1 MRPS22 TLR4 CD274 PPP1CB COL11A1 CSF3 CLU SP1 ACP5 ENO1 GPER1 ADAMTS1 PKM PRSS21 HSD17B13 SGTA OCA2 RAP1B TP73 NTRK2 TACR1 DHX37 STC2 YEATS2 SLIT2 PODXL NPY4R SORD PTHLH YWHAQ SIK2 IL1B IER3 H3C14 HSPB2 KDR RPL41 CCL2 AKR1A1 PRKCI G6PD PLK1 GPX8 PTPN3 CHAC1 PPARD EZH2 PGAP2 IRS1 MMP14 CYP19A1 HSD17B11 RAB25 CDH1 ELN PLD1 SLC35G1 CDK1 RECK S100A6 STAR TMPRSS2 MC4R SHBG CTSL CDC25B CYP21A2 PIK3R1 COL2A1 NTN1 FMR1 ARHGAP5 SERBP1 IFNA1 RHOA CDKN2C TIMP3 MDM2 FREM2 MAPK3 NBN PTGR1 SPRY2 AKR1C3 MMP7 SELE KRAS UBE2I NDUFA9 EPHA2 HSPE1 ARRB1 GDE1 DNMT3A SLC6A2 XIAP BCL2A1 SPAG9 SNAI1 PRPF4 BDNF NR3C1 HDAC9 PDE3A OCIAD2 DICER1 ENG CXCL8 RAN GHSR LDLR APOC3 PIK3CG PRKACA PTGS1 CPQ SIRT3 SPP1 SCAPER PTPN13 NPPC FGFR4 CASP8 CREBBP MMP1 MCAM ALDH1A1 KRT10 GDNF BMP7 GIT1 RPS6KA3 IGFBP5 DRD4 YY1 BMAL1 IFI27 NR1H2 DFFB SLC25A17 TXN BANF1 HPSE PLK2 PHEX ESR2 SEC14L2 NPC1 HELLS ECM1 ARMCX3 CP CGB5 PLCG1 SOX2 FLOT2 CD34 PTGDS RRAS2 RAD21 NPR2 ADCY10 NOTCH3 TIMP1 SERPINE1 CFLAR AQP4 IGFBP1 PRKAA2 CCND1 PTGS2 MTOR JAZF1 IL1RN ITGB2 AZU1 CYP11B1 DNMT1 TFAP2A NGFR AZIN2 MYO6 NACC1 NR5A2 PDCD4 IL2 PCSK6 PEG10 DUSP1 VHL SOD2 LIPE NKX2-1 CLOCK STC1 SERPINB5 PADI4 GPSM1 FGF4 GTF2B CCR6 RPL19 TFRC ZEB2 H1-5 KITLG AKR1C1 FHIT IL6 CEP57 ERMP1 ACP3 CCNB1 VAMP7 STK26 HSD3B2 ADCYAP1R1 VCL ALAS1 EPB41L3 IL15 MFN2 ST14 NTRK1 PROKR2 MUC16 WNT5A TUG1 SNAI2 PRKAR1A MYC HTR2C CYP11A1 CLEC12A BBC3 TG INSR RAP2A HCLS1 GGT1 GJA1 CASP2 PTEN ALOX5 DPP4 SMAD7 CDC25C SKP2 SOX9 MMP9 PTS HGF GSK3B MLH1 CTNNBIP1 SRD5A1 FSHR ENO2 FBXW7 ZEB1 GPR143 GZMB GDF10 RPLP1 OSM NR4A1 F10 NOTCH4 ADM BMP15 HTR1B CR1 DOCK4 PDGFD AGR3 NOS1 ERAL1 FASN MAP2 PTGES MUC5AC NOTCH2 POU5F1 CGB3 FAS UBC AGT HDAC2 LCAT TGIF1 PTPN11 YAP1 TPO DHFR FGFR2 VIP RUNX2 CEBPB BMPR1B GAS6 PPP1R1A AHR PIAS1 DUSP6 ACAN EDC3 NUMA1 E2F3 MTHFR IGF2BP1 NUP107 FOS FGF14 NME1 AFP IL7 IL6R KDM1A HJV RPS6KB1 GLUD1 LRP1 DUSP5 SLC2A4 SCD RARA IL17A ACACA AOX1 PUM1

Column: Table4.docx-0-gene_name
Genes (8): CDC25C IGF2R PRKAA1 MSH2 LIFR KCNH2 GPBAR1 MMP9
